Paper: PMC3176493
Gene lists read by software from the paper's tables and supplementary files (Rummagene). Names were converted to human gene symbols, whatever the organism studied; row order is not kept.

Column: 1471-2334-11-234.nxml--Unnamed_0
Caption: differed depending on whether the mother received praziquantel or placebo. Cord blood IL-5 and IL-**1**  Spearman correlation between cord blood responses and maternal infection intensity at enrolment during pregnancyIFNγIL-2IL-4IL-5IL-13IL-10
Genes (5): IL2, IL10, IL13, IL4, IL5
